Paper: PMC9642074
Gene lists read by software from the paper's tables and supplementary files (Rummagene). Names were converted to human gene symbols, whatever the organism studied; row order is not kept.

Column: fpsyg-13-992141.nxml--Notation
Caption: direct and indirect relationships among 16 influencing factors of SEI, as is presented in **Table 5**  Reachability matrix R of 16 factorsF1F2F3F4F5F6F7F8F9F10F11F12F13F14F15F16
Genes (10): ATP5PF F10 F11 F12 F2 F3 F5 F7 F8 F9
